Paper: PMC11620202
Source: Rummagene, which extracts columns of genes from supplementary tables. Genes are given as human symbols even where the study used another organism, and not in the table's order.

Column: main.nxml-Table_1-Target_gene
Genes (5): GRIN2A, B2M, OCLN, CLDN5, GRIN1
